Paper: PMC10760028
Gene lists read by software from the paper's tables and supplementary files (Rummagene). Names were converted to human gene symbols, whatever the organism studied; row order is not kept.

Column: media-4.xlsx-TaqMan_Assays-Target
Caption: Fisher and an Applied Biosystems QuantStudio 3 (Applied Biosystems). Previously described primer sets (see **Supplemental File 4**)
Genes (7): PFKP, GAPDH, POM121, ELAVL3, RCAN1, SELPLG, TARDBP
